Gene lists read by software from the paper's tables and supplementary files (Rummagene). Names were converted to human gene symbols, whatever the organism studied; row order is not kept.

Genes (47): CD70 LTA TNFRSF8 TNFSF9 TNFSF13 TNFRSF13C RELT FAS CD40LG TNFSF8 TNFRSF21 TNFSF12 LTBR EDA2R TNFSF15 CD40 TNFRSF6B TNFRSF11B LTB FASLG TNFSF10 TNFRSF19 NGFR TNFRSF11A TNFRSF17 TNFSF11 TNFRSF4 TNFRSF9 TNFRSF18 EDAR TNFRSF13B CD27 TNFRSF25 TNFRSF10D TNFRSF10A TNFRSF1A EDA TNFRSF12A TNFSF4 TNF TNFRSF14 TNFRSF1B TNFRSF10B TNFSF18 TNFSF13B TNFRSF10C TNFSF14
Column: 12964_2021_Article_814.nxml--Official_symbol
Caption: Totally, 47 well-defined TNF family genes were enrolled in our study, including **1**  Univariate Cox analysis of TNF family genes in TCGA datasetTNFRSF12ATNFRSF11BTNFSF14TNFRSF14TNFRSF1ALTBRCD70CD40TNFRSF19FASTNFRSF10CTNFRSF4NGFRTNFRSF10BTNFSF4TNFRSF18CD40LGTNFRSF10DTNFSF11FASLGTNFSF13TNFSF8TNFSF10TNFSF13BEDATNFRSF21TNFRSF13CTNFSF12TNFRSF6BTNFRSF9TNFRSF1BLTBTNFSF15TNFRSF11ATNFRSF10ACD27EDA2REDARRELTTNFRSF25TNFSF18TNFRSF13BLTATNFRSF8TNFTNFRSF17TNFSF9

Paper: PMC8744324
